Source: Rummagene, which extracts columns of genes from supplementary tables. Genes are given as human symbols even where the study used another organism, and not in the table's order.

Genes (11): AFF4, CCNB1, CCNH, CCNT1, CCNT2, CDK1, CDK2, CDK5, CDK7, CDK9, MNAT1
Column: viruses-08-00219.nxml--Gene
Caption: T1 and H at levels with WSC ratios of 27, 4 and 5, respectively (**Table 1**)  CDK/cyclin-specific proteins (selected) including viral protein kinase pUL97 coimmunoprecipitated with antibodies against endogenous cyclins B1, T1 and H using lysates of transiently pUL97-transfected 293T cells *B1CDK5CCNB1CDK1CDK2CCNT1CDK9CCNT2CCNHCDK7MNAT1AFF4UL97

Paper: PMC4997581
